Paper: PMC9554611
Gene lists read by software from the paper's tables and supplementary files (Rummagene). Names were converted to human gene symbols, whatever the organism studied; row order is not kept.

Column: fncel-16-972144.nxml--Gene_ID; fncel-16-972144.nxml--Gene_name
Caption: lineage specification and myelination were not notably different between PPMS and control O4+ OLs (**Table 3**)  Oligodendrocyte-specific and myelin related genes expressed in primary progressive multiple sclerosis (PPMS) and Control O4+ cellsMAGPLP1MOGCNPMBPSOX10NKX2-2GALCOLIG2OLIG1OLIG3
Genes (11): PLP1, CNP, MAG, OLIG3, MOG, SOX10, OLIG1, NKX2-2, GALC, OLIG2, MBP
